Paper: PMC4748395
Source: Rummagene, which extracts columns of genes from supplementary tables. Genes are given as human symbols even where the study used another organism, and not in the table's order.

Column: v1.xml-TABLE_1-Cell_lineages; v1.xml-TABLE_2-Effect_of_different_media_on_the_percentage_of_MYXV_infection_GFP; v1.xml-TABLE_3-Cell_lineages; v1.xml-TABLE_4-Effect_of_different_media_on_the_percentage_of_MYXV_infection_GFP
Genes (6): CD14, CD19, CD34, FUT4, GYPA, PTPRC
